Paper: PMC10242934 (part 5 of 9)
Gene lists read by software from the paper's tables and supplementary files (Rummagene). Names were converted to human gene symbols, whatever the organism studied; row order is not kept.

Column: 12967_2023_4211_MOESM7_ESM.xlsx-MSMB_metab_UMAP_DEG-Cluster_9
Genes (218): AASDHPPT ACAT1 ACO2 ADI1 AKT1 ALDH3A2 APRT ATP5F1B AZIN1 BLVRA BSG CA4 CALM2 CALM3 CALR CBR1 CCNC CCT4 CCT8 CDO1 CHST12 CKB CLNS1A CNOT7 CNOT8 CREBBP CROT CSAD CYC1 DECR1 DEGS1 DGKB DHFR DNMT1 DPM3 ECHS1 ECI2 EEF1A1 EEF1B2 EEF1D EIF3B EIF3H EIF3J EIF4A2 EIF4A3 EIF4B EIF4E EIF5A EIF5B ELAVL1 ENOPH1 EXOSC6 FAU FBXL3 FDPS FTH1 G6PC3 GANAB GLUL GNAI1 GNAQ GNAS GNB1 GNB3 GNB5 GNG2 GNG5 GPAA1 GPC2 GPC6 GPX4 HEXA HMGCS1 HNRNPD HSD17B10 HSD17B12 HSPA1B HSPA8 IDH2 IDH3G IMPDH1 IMPDH2 ISYNA1 ITPA IVD KHSRP LDHA LDHB LMAN1 LPCAT1 LTA4H MAN1A2 MAPK14 MAT2A MAT2B MBOAT2 MED19 MED29 MED6 METTL2B MLEC NAGK NAMPT NCOA1 NCOA6 NCOR1 NCOR2 NME3 OAZ2 ODC1 PABPC1 PAFAH1B1 PAFAH1B2 PAFAH1B3 PANK3 PDE1C PDK2 PFDN1 PFDN4 PFKL PGAM1 PGM2L1 PIK3R1 PIP4K2A PKM PLIN2 POLE4 POLR2C POLR2F POLR2G POLR2J3 POLR2L PPP1CA PPP1CB PPP1CC PPP2CB PPP2R1A PRDX6 PREB PRKAG2 PRKAR1A PRKAR2A PRKAR2B PSAP PSMA4 PSMB3 PSMB5 PSMC5 PSMD11 PSMD14 PSMD4 PSMD7 PSME1 RANBP2 RORA RPIA RPL10 RPL17 RPL26 RPL27A RPL28 RPL3 RPL36A RPL37 RPL37A RPL38 RPL39 RPL41 RPL5 RPL6 RPL7 RPL7A RPLP0 RPLP2 RPS10 RPS12 RPS15A RPS17 RPS21 RPS27 RPS28 RPS29 RPS3 RPS4Y1 RPS5 RPS7 SDHD SEC31A SLC16A1 SLC25A17 SLC25A4 SLC6A8 SMARCD3 SMG1 SNAP25 SPCS2 SQLE TBCB TEAD1 TIMM10 TIMM17A TIMM44 TOMM20 TOMM5 TPI1 TPR TUBA1A TUBB2A TUBB2B TUBB4B UGCG UROD USP11 VAMP2 VAPA VBP1 VKORC1 XRN1

Column: 12967_2023_4211_MOESM7_ESM.xlsx-MSMB_metab_UMAP_DEG-Cluster_10
Genes (229): AANAT ACAT2 ACOT8 ACSL6 ACTB ADCY1 ADH5 ADSS2 AK3 ALDH7A1 ALDH9A1 ALDOA ANP32A APRT ASNS ATP5F1A ATP5F1B AUH AZIN1 B3GAT2 B3GAT3 C1GALT1 CA4 CALM1 CALR CCT8 CDO1 CERK CERS4 CERS5 CHRM3 CKB CMPK1 CNOT7 COX17 CREBBP CROT DCK DCN DECR1 DGKB DHFR DNMT1 DPM3 DPYD DTYMK DUT EEF1B2 EIF3B EIF4EBP1 ELOVL4 ELOVL5 ENO2 EPHX1 ETNK2 FDPS GALT GAMT GAPDH GGPS1 GGT7 GLUL GMPS GNAI1 GNAI2 GNAQ GNAS GNB1 GNB2 GNB3 GNB5 GNG13 GNG2 GNG4 GNG5 GNGT1 GNGT2 GPC2 GPC6 GPX1 GSTP1 GYG1 HEXA HNRNPD HSD17B10 HSPA1B HSPA8 HSPB1 HSPD1 IDH1 IDH2 IDH3G IMPDH1 IMPDH2 ISYNA1 KCNB1 LBR LDHA LMAN1 LPCAT1 LSM3 MAN1A2 MAOA MARCKS MAT2A MBOAT2 MED27 MED30 MED4 MED6 MED7 MED8 MGLL MGST2 MIF MMAB MPST MTX2 NEU1 NME1 NME5 NME7 NOP56 NR2E3 NUP50 NUP62 NUP93 OAZ1 ODC1 PABPC1 PAFAH1B3 PAICS PCBD1 PCK2 PDE1C PDE6A PDE6B PDE6G PDE6H PFDN5 PGAP1 PGLS PGM2L1 PIGH PIGP PIK3R1 PKM PLA2G4C PNMT PNPLA3 POLE4 POLR2B POLR2F POLR2H POLR2I POLR2J3 POLR2L PPP1CB PPP1CC PPP2CB PRKAA1 PRKAA2 PRKAG2 PRKAR1A PSMA7 PSMB1 PSMC6 PSMD11 PSMD14 PSMD2 PTEN PTGES2 RDH12 RDH5 RFK RORA RPIA RPL10 RPL19 RPL21 RPL29 RPL30 RPL41 RPS10 RPS11 RPS2 RPS24 RPS26 RPS28 RPS29 RPS3A RPSA RRM1 SDC2 SEC11A SEC11C SEC31A SLC16A1 SMG1 SMS SNAP25 SPCS1 SRP72 SUCLG1 TBCA TBCC TCP1 TIMM10 TIMM17B TIMM44 TOMM7 TPH1 TPI1 TUBA1A TUBA1B TUBA1C TUBA4A TUBB2A TUBB2B TUBB4B TYMS UBA52 UCKL1 UPF2 VAMP2 VBP1 VKORC1 XPO1 XRN2

Column: 12967_2023_4211_MOESM7_ESM.xlsx-MSMB_metab_UMAP_DEG-Cluster_11
Genes (113): AACS ACHE ACSL3 ACTB ACYP1 ADCY1 AKR1B1 ALDH9A1 ALDOA ARF1 ASNS ATP5F1A B4GALT3 BPGM BSG CA4 CDIPT CROT DEGS1 DGKB EEF1A1 EEF1B2 EIF3B EIF4B EIF5 EIF5B ELOVL4 EPHX1 FADS1 FH GATM GFPT2 GLUL GNAS GNB3 GNB5 GNG5 GNPAT GNPDA2 GPC2 GPC6 GPX4 GSTA4 GSTP1 GUK1 HSD17B12 HYAL2 IMPDH1 ISYNA1 LDHA LPCAT1 LSM6 MAPK14 MBOAT2 MGLL MIF MLEC NME3 NT5C3A ODC1 PAPSS1 PDE1C PGAP1 PGM2L1 PHYH PKM POLR2F POLR2G POLR2J POLR2L PSAP PSMB5 PSMC2 PSMD7 PSPH RORA RPL14 RPL27A RPL29 RPL36 RPL5 RPL7A RPLP0 RPN2 RPS18 RPS24 RPS26 RPS3A RPS4Y1 SEC61G SEMA6D SLC16A4 SMARCD3 SRP72 SRP9 SUMF2 TALDO1 TEAD1 TIMM17A TOMM40 TOMM7 TPI1 TUBA1A TUBA1B TUBA1C TUBB2A TUBB2B TUBB4B TUSC3 UGCG UGDH UROS YWHAB

Column: 12967_2023_4211_MOESM7_ESM.xlsx-MSMB_metab_UMAP_DEG-Cluster_12
Genes (124): ABCC5 ACACA ACAT2 ACO1 ACOX1 ADCY1 ALDOA AP3M1 AZIN1 B3GAT1 BSG CA4 CACNA1A CALR CANX CASC3 CCT4 CERK CHKA CHRM3 CLOCK CNOT6 CNOT7 CREBBP DCP2 DDX6 DGKE DPYD ECI2 ELOVL4 ENO1 EP300 ETNK1 EXOSC6 FADS2 FAR1 FBXW7 FHIT GATM GCAT GFPT2 GLCE GLUL GNAI1 GNB3 GNB5 GNG2 GNG4 GNG5 GPD2 HIF1A HMGCS1 HSPA1B HSPA8 HSPB1 HSPD1 IMPDH1 ISYNA1 LAP3 LBR LONP2 MARCKS MED13L MGAT5 MTMR4 NUDT9 NUP50 ODC1 OSBP PAFAH1B1 PANK3 PDE1C PDE4B PDE4D PGAP1 PGM2L1 PGP PIGH PIK3C2A PIK3CA PIK3R1 PIK3R3 PIP4K2B PKM PLCB1 PLIN2 POLE4 POLR2B POLR2J3 POLR2L POLR3A PPM1L PRKACB PRKAR1A PRKAR2B PSMB5 PSMD13 PSME4 RPL26 RPL39 RPL41 RPS21 RPS27 RPS28 RPS29 SAT2 SEC24B SEC31A SIN3B SLC25A4 SMARCD3 SMG1 SMG6 SNAP25 SPCS3 SRP72 STXBP1 TCP1 TNPO1 TPI1 TUBA1C TXN VCAN XPO1

Column: 12967_2023_4211_MOESM7_ESM.xlsx-MSMB_metab_UMAP_DEG-Cluster_13
Genes (577): AACS AASDHPPT ACAA1 ACAA2 ACACA ACADVL ACAT1 ACAT2 ACLY ACO2 ACOX1 ACP1 ACSL3 ACTB ACYP1 ADCY1 ADI1 ADSL ADSS2 AGL AHCYL1 AK1 AKR1A1 AKR1B1 AKT1 ALDH9A1 ALDOA ALG5 AMD1 ARFGEF2 ASAH1 ASNS ATP5F1A ATP5F1B ATP5MC1 B3GAT2 BLVRA BLVRB BPGM BSG BUD23 CA4 CALM1 CALM2 CALM3 CALR CASC3 CCNC CCT2 CCT3 CCT4 CCT5 CCT6A CCT7 CDIPT CDK19 CDO1 CDS2 CERK CERS5 CERT1 CHRM3 CHST12 CKB CLNS1A CLOCK CMAS CMPK1 CNDP2 CNOT10 CNOT2 CNOT3 CNOT4 CNOT6 CNOT7 CNOT8 COMT COX17 CREBBP CS CSAD CSNK1G2 CTNNB1 CTPS1 CYC1 DAD1 DCK DCP1A DCP2 DDOST DECR1 DEGS1 DGKB DGKD DGUOK DHFR DHPS DIS3 DNAJC19 DNMT1 DNMT3A DPM1 DPM3 DUT ECI2 EEF1B2 EEF1D EEF2 EIF2B1 EIF2B2 EIF2B3 EIF2B4 EIF2S2 EIF2S3 EIF3A EIF3B EIF3C EIF3E EIF3H EIF3I EIF3J EIF4A1 EIF4A2 EIF4A3 EIF4B EIF4E EIF4G1 EIF4H EIF5B ELAVL1 ELOVL4 ELOVL5 ENO1 EP300 EPRS1 ETF1 ETNK1 EXOSC1 EXOSC6 EXOSC9 FADS1 FAR1 FASN FAU FBXW2 FBXW5 FBXW7 FDFT1 FDPS FHIT FLAD1 FTH1 G6PC3 GALK2 GALNT1 GALNT11 GANAB GAPDH GART GBA2 GCLC GGCT GGCX GLO1 GLS GMPR2 GMPS GNA11 GNAO1 GNAQ GNAS GNB3 GNB5 GNG2 GNG5 GNPAT GNPDA1 GPAA1 GPC2 GPHN GPI GPT2 GPX1 GPX4 GRHPR GRPEL1 GSTA4 GSTM3 GSTO1 GSTP1 GUSB HADH HADHA HADHB HAGH HAGHL HDAC3 HEXA HIBCH HK2 HMGCR HMGCS1 HMOX2 HNRNPD HPRT1 HSD17B10 HSD17B12 HSPA1B HSPA8 HSPA9 HSPB1 HSPD1 IDH1 IDH2 IDH3B IDH3G IDI1 IDS IMPDH1 IMPDH2 INPP4A IQGAP1 IVD KDSR KHSRP LBR LCMT1 LDLR LONP2 LPCAT1 LPGAT1 LPIN1 LPIN2 LSM1 LSM2 LSM3 LSM4 LSM5 LSM6 LSS MAGOH MAN1A2 MAPK14 MAT2A MAT2B MBOAT2 MCFD2 MCTS1 MDH1 MDH2 MED1 MED13L MED17 MED19 MED21 MED23 MED24 MED30 MED31 MED4 MED6 MED7 METTL2B MGST2 MGST3 MIF MLEC MLX MMAB MOCS2 MSMO1 MTHFD1L MTHFD2 MTHFD2L MTMR3 MTMR4 MTR MTX2 MVD MVK NAGK NAMPT NCBP2 NCOA1 NCOA6 NCOR1 NCOR2 NFYB NME1 NME7 NOP56 NT5C3A NUDT9 NUP107 NUP153 NUP155 NUP205 NUP214 NUP42 NUP50 NUP54 NUP62 NUP93 OAZ1 ODC1 P4HB PABPC1 PAFAH1B1 PAFAH1B3 PAICS PAIP1 PANK2 PANK3 PCCA PDE1C PDE7A PDHA1 PDHB PDK1 PFDN2 PFDN4 PFDN5 PFDN6 PFKL PGAM1 PGAP1 PGD PGK1 PGLS PGM2L1 PGP PHGDH PHKA2 PHKB PHPT1 PI4KA PIGC PIGF PIGH PIGS PIK3C2A PIK3C3 PIK3R1 PIK3R3 PIKFYVE PIP4K2B PIP5K1A PIP5K1C PITPNB PKM PLCB1 PLCG1 PLD3 PMPCA PMPCB PMVK PNPLA3 PNPLA8 PNPT1 POLE POLE4 POLR1A POLR1C POLR2B POLR2D POLR2G POLR2H POLR2I POLR2J POLR2J3 POLR2K POLR2L POLR3A POLR3GL POLR3H POLR3K POM121 PPAT PPCS PPM1L PPP1CA PPP2CA PPP2R2A PRKAG2 PRKAR1A PRKAR2A PRKAR2B PRKCSH PSAP PSMA1 PSMA4 PSMA6 PSMA7 PSMB1 PSMB2 PSMB3 PSMB5 PSMB6 PSMB7 PSMC2 PSMC3 PSMC5 PSMC6 PSMD1 PSMD10 PSMD11 PSMD12 PSMD3 PSMD4 PSMD7 PSME1 PSME4 PTEN PTGES2 QDPR RAE1 RANBP2 RDH11 RFK RNPS1 RORA RPL10 RPL11 RPL12 RPL14 RPL15 RPL21 RPL22 RPL23A RPL26 RPL26L1 RPL27 RPL27A RPL30 RPL31 RPL32 RPL34 RPL35 RPL35A RPL36 RPL37A RPL38 RPL39 RPL41 RPL5 RPL7 RPL8 RPLP0 RPLP2 RPN1 RPN2 RPS12 RPS13 RPS14 RPS15 RPS15A RPS17 RPS20 RPS21 RPS25 RPS26 RPS27 RPS27A RPS28 RPS29 RPS3 RPS4X RPS5 RPS6 RPS7 RPS9 RPSA RRM1 SACM1L SAMM50 SAT1 SCP2 SDHA SDHB SDHD SEC11C SEC13 SEC31A SEC61A1 SEC61B SEC61G SELENOI SHMT2 SIN3A SIN3B SLC16A1 SLC25A4 SLC25A5 SLC25A6 SLC6A8 SLCO1A2 SMARCD3 SMG1 SMG5 SMG6 SMG7 SMPD4 SMS SNAP25 SNRPD1 SNRPD2 SNRPD3 SNRPE SNRPF SNRPG SPCS1 SPCS2 SPCS3 SQLE SREBF2 SRP14 SRP68 SRP9 SSR1 SSR2 SSR4 STK11 STX1A STXBP1 SUCLG1 SYNJ1 TALDO1 TBCA TBCB TBCC TBCD TBL1XR1 TCP1 TEAD1 TECR TGS1 THTPA TIMM13 TIMM17B TIMM44 TIMM50 TIMM8B TIMM9 TKT TNPO1 TOMM20 TOMM22 TOMM40 TOMM7 TPI1 TPR TRMT11 TUBA1A TUBA1B TUBA1C TUBB2A TUBB2B TUSC3 TXN TXNRD1 UBA52 UGCG UGGT1 UGGT2 UMPS UPF2 UPF3A UPF3B UROD VAMP2 VAPB VBP1 VDAC1 VKORC1 XPO1 XRN1 XRN2

Column: 12967_2023_4211_MOESM7_ESM.xlsx-MSMB_metab_UMAP_DEG-Cluster_14
Genes (379): ABCA1 ACADM ACADVL ACER3 ACP1 ACSL1 ACSL4 ACTB ACYP1 ADCY1 ADH5 AGPAT2 AK1 ALDH2 ALDH7A1 ALOX5 ANP32A APOE APRT ARF1 ASAH1 ASNS ATP5F1A ATP5F1B ATP5MC1 B3GNT5 B4GALT1 B4GALT5 BCAT1 BLVRB BPGM BSG CA4 CALM2 CALM3 CAT CCT2 CCT3 CCT7 CCT8 CD36 CD44 CDO1 CH25H CHKA CHPT1 CHRM3 CHST11 CHSY1 CKB CMAS CNDP2 CNOT4 CNOT7 COMT COX17 CSGALNACT1 CSGALNACT2 CTSA CYC1 DGKB DGUOK DHPS DHRS3 DHRS4L2 DHRS9 DNMT1 DNMT3A DPM3 DPYD DSE DUT EDEM1 EEF1A1 EEF1B2 EEF1D EIF2S3 EIF3A EIF4A1 EIF4A2 EIF4E EIF4G1 EIF5 ELOVL1 ELOVL4 ENO1 ENO2 ENTPD1 EP300 EPRS1 ETF1 EXOSC7 FAR1 FBP1 FDPS FTH1 FURIN G0S2 G6PD GAA GALNT2 GCLC GK GLA GLB1 GLIPR1 GLRX GLS GLUD1 GLUL GNA15 GNAI2 GNAO1 GNAQ GNB2 GNB3 GNB4 GNB5 GNG4 GNG7 GNPAT GNS GPC2 GPC6 GPCPD1 GPHN GPX1 GPX4 GSTA4 GSTK1 GSTO1 GUK1 GYG1 HAGH HEXB HIF1A HK1 HK2 HMOX1 HNMT HNRNPD HPGDS HPRT1 HSD17B10 HSPA1B IDH1 IDH3B IDI1 IDS IL4I1 IQGAP1 ISYNA1 ITPR2 KYNU LAP3 LCMT1 LGMN LMAN1 LPCAT2 LPL LSM2 LSM3 LSM4 LSM5 LTA4H LTC4S MAN1A1 MAN2A1 MAPDA MAPKAPK2 MARCKS MAT2A MBOAT2 MBOAT7 MDH1 MDH2 MED19 MED7 MGAT1 MGAT4A MGST1 MGST2 MIF MMAB MTHFD1L MTHFD2 MTHFR MTMR14 MTMR4 MTX2 NAGK NAMPT NANS NCBP2 NCOA3 NEU1 NFYB NME1 NME7 NPL NUP214 OAZ1 OAZ2 ODC1 P4HA1 PABPC1 PAFAH1B1 PAFAH1B3 PAIP1 PDE1C PDE3B PDE4B PDE8A PDIA3 PDXK PFDN2 PFDN4 PFKFB3 PFKP PGAP1 PGM2 PGM2L1 PHAX PHPT1 PI4K2A PIGC PIGH PIK3R1 PIK3R5 PKM PLA2G12A PLA2G15 PLAAT3 PLAUR PLBD1 PLCB2 PLD4 PLIN2 PNP POLD2 POLE4 POLR2C POLR2F POLR2G POLR2H POLR2I POLR2J POLR2J3 POLR2K POLR2L PPARG PPP1CA PPP1CC PPP2R1A PRKAG2 PRKAR2B PRKCD PSAP PSMA4 PSMA7 PSMB1 PSMB10 PSMB2 PSMB3 PSMB5 PSMB7 PSMB8 PSMB9 PSMC5 PSMD11 PSMD14 PSMD4 PSMD8 PSME1 PSME2 PSME4 PSPH PTDSS1 PYGL QDPR RANBP2 RAP1A RAP1B RDH11 RORA RPL13 RPL24 RPL26 RPL26L1 RPL28 RPL34 RPL35A RPL37A RPL38 RPL4 RPL6 RPL7 RPLP1 RPS11 RPS2 RPS26 RPS5 RXRA SAT1 SCO2 SDHC SDHD SDS SEC11A SEC11C SEC61G SLC16A3 SLC25A17 SLC25A4 SLC2A3 SLC2A5 SLC6A8 SMARCD3 SMG1 SMS SNAP25 SNRPD1 SNRPD2 SNRPE SNRPF SNRPG SPCS1 SPCS2 SPCS3 SPHK1 SPTLC2 SQLE SQOR SRP14 SRP72 SRP9 SSR3 ST3GAL1 ST3GAL6 ST6GAL1 STXBP1 SUCLA2 TALDO1 TBCA TBCB TBCC TBL1XR1 TBXAS1 TCP1 TEAD1 TECR THTPA TIMM13 TIMM8B TIMM9 TKT TNPO1 TOMM7 TPI1 TPMT TRAM1 TUBA1A TUBA1B TUBA1C TUBB2A TUBB2B TUBB4B TUSC3 TYMP TYMS UPF3A UPF3B UPP1 USP11 VAMP2 VBP1 VCAN ZFP36 ZFP36L1

Column: 12967_2023_4211_MOESM7_ESM.xlsx-MSMB_metab_UMAP_DEG-Cluster_15
Genes (278): ACADVL ACAT1 ACO2 ACOX1 ACYP1 ADH5 AK1 AK3 AKR1B1 AKT1 ALDH6A1 ALDH7A1 ALDOA ALG8 AMD1 APRT ARF3 ASNS ATP5F1B ATP5MC1 B4GALT3 BLVRB BSG CA4 CALM1 CALM2 CALM3 CCNC CCT2 CCT6A CCT7 CDIPT CDO1 CERK CERS6 CERT1 CHRM3 CMPK1 CNDP2 CNOT2 CNOT4 CNOT6 COMT CSAD CTNNB1 DCP1A DECR1 DEGS1 DGKB DHFR DPM1 DTYMK ECHS1 ECI2 EEF1A1 EIF2S1 EIF2S2 EIF3B EIF3G EIF3J EIF3K EIF4A1 EIF4A2 EIF4A3 EIF4E EIF4G1 ELOVL5 EXOSC1 EXOSC3 EXOSC5 EXOSC6 EXOSC7 EXOSC8 FADS1 FAU FBXL5 GANAB GAPDH GGPS1 GLCE GNAI1 GNAO1 GNAQ GNAS GNB1 GNB2 GNB3 GNB5 GNG4 GNG5 GNPAT GNPDA1 GPC6 GPHN GPX1 GRHPR GSTA4 GSTO1 GSTP1 HADH HAGH HDAC3 HPRT1 HSPA1B HSPA8 HSPB1 IDH1 IDH2 IDH3G IDI1 IMPDH1 IMPDH2 ISYNA1 KHSRP LCMT1 LDHB LPCAT1 LSM2 LSM3 LSM5 LTA4H MAN1A2 MBOAT2 MCTS1 MDH1 MED17 MED19 MED30 MED31 MGST2 MIF MLEC MTMR4 MTX2 NAGK NAMPT NANS NCBP2 NCOR2 NME3 NT5C NUP107 NUP42 OAZ1 OAZ2 ODC1 P4HB PAFAH1B3 PAICS PANK3 PAX6 PDHA1 PFDN2 PFDN6 PGAM1 PGAP1 PGK1 PGLS PHAX PIP4K2A PITPNB PKM PLD3 PMVK POLD2 POLE4 POLR2B POLR2D POLR2F POLR2H POLR2I POLR2J POLR2J3 POLR2L POLR3K PPP1CA PPP2R1A PRDX6 PRIM1 PRKACB PRKAG2 PRKAR2B PSAP PSMB1 PSMB3 PSMB5 PSMB6 PSMB7 PSMC5 PSMD10 PSMD12 PSMD13 PSMD14 PSMD4 PSMD8 PSPH PTEN PTGES2 RFK RPL10A RPL26 RPL28 RPL36A RPL37 RPL37A RPL38 RPL39 RPL41 RPL5 RPLP0 RPS15A RPS17 RPS19 RPS2 RPS21 RPS23 RPS26 RPS27 RPS28 RPS29 RPS4Y1 RPS7 RPS8 RPSA RRM1 SAMM50 SDHB SDHC SEC11C SEC23A SEC31A SLC16A1 SLC25A17 SLC25A4 SLC6A8 SMARCD3 SMG1 SMS SNAP25 SNRPE SNRPF SPCS2 SPCS3 SQLE SRP14 SSR4 STXBP1 SUCLA2 SUCLG1 TALDO1 TBCB TBCC TBL1XR1 TEAD1 TGS1 TIMM10 TIMM44 TIMM8B TOMM22 TOMM40 TRMT11 TUBA1A TUBA1C TUBB2A TUBB2B TUBB4B TXNDC12 TXNRD1 TYMS UGCG UGP2 USP11 VAMP2 VAPA XPO1 XRN1 XRN2 YWHAB

Column: 12967_2023_4211_MOESM7_ESM.xlsx-MSMB_metab_UMAP_DEG-Cluster_16
Genes (361): ABAT ACAA2 ACAT1 ACTB ACYP1 ACYP2 ADCY1 ADI1 AGPAT3 AGPAT5 AHCYL1 AKR1A1 AKR1B1 ALDH1A1 ALDH2 ALDH6A1 ALDH7A1 ALDH9A1 ALDOC ALG5 ALG8 APOE ARF1 ARF3 ASAH1 ASNS ATP5F1A ATP5F1B ATP5MC1 B4GALT3 BCAN BSG BUD23 CA4 CALM1 CALM2 CALM3 CANX CBR1 CCNC CCT7 CCT8 CDIPT CDO1 CERS6 CHRM3 CHST12 CKB CLOCK CMAS CNOT2 CNOT4 CNOT7 CNOT8 COMT COX17 CREBBP CTNNB1 DAD1 DAO DCP1A DDOST DECR1 DGKB DGUOK DHFR DHPS DLD DNAJC19 DNMT1 DNMT3A DPM1 DTYMK DUT ECI1 EEF1B2 EEF1D EIF2B2 EIF2B3 EIF2B4 EIF2S1 EIF2S2 EIF2S3 EIF3A EIF3D EIF3E EIF3H EIF3I EIF4A2 EIF4A3 EIF4B EIF4E EIF4EBP1 EIF4G1 EIF4H ELAVL1 ENO1 ENO2 ETF1 EXOSC3 EXOSC5 EXOSC7 EXOSC8 FBXL5 FH FTH1 GANAB GATM GGPS1 GLO1 GLUD1 GLUL GNAI2 GNAQ GNAS GNB1 GNB3 GNB5 GNG4 GNG5 GNG7 GNPDA1 GPC2 GPC6 GPI GRPEL1 GSTA4 GSTM3 GSTP1 GUK1 GUSB GYG1 HADH HADHA HADHB HAGH HDAC3 HEXA HMGCS1 HNMT HPRT1 HSD17B12 HSD17B4 HSPB1 HYAL2 IDH1 IDH2 IDH3B IDI1 IDS IMPDH2 ISYNA1 LCAT LDHA LDHB LMAN1 LPIN2 LSM1 LSM2 LSM4 LSM5 LYPLA1 MAGOH MAN1A2 MAPK14 MAT2B MBOAT2 MCTS1 MDH1 MED10 MED13L MED17 MED19 MED21 MED30 MED4 MED6 MED7 MGST1 MGST2 MGST3 MLX MOCS2 MPST MSMO1 MTX2 NANS NCOR1 NME1 NME4 NOP56 NT5C NT5C3A NUDT5 NUDT9 NUP107 NUP62 NUP93 OAZ2 PABPC1 PAFAH1B2 PAFAH1B3 PAIP1 PCBD1 PDE1C PDHA1 PFDN1 PFDN2 PFDN4 PFDN6 PGAM1 PGAP1 PGD PGK1 PGM2L1 PHGDH PIGC PIK3C2A PIK3R1 PKM PLAAT3 PLD3 PLTP PMPCB POLE3 POLE4 POLR1H POLR2B POLR2C POLR2E POLR2J POLR2J3 POLR2K POLR2L PPCS PPP1CA PPP1CC PPP2CA PPP2CB PPP2R1A PRDX6 PRIM1 PRKAG2 PRKAR2A PRKCA PSAP PSAT1 PSMA1 PSMA2 PSMA3 PSMA4 PSMA7 PSMB1 PSMB2 PSMB3 PSMB5 PSMB7 PSMC1 PSMC2 PSMC6 PSMD11 PSMD12 PSMD14 PSMD2 PSMD4 PSMD7 PSME2 PTGDS QDPR RAE1 RANBP2 RAP1A RNPS1 RPIA RPL10 RPL10A RPL13 RPL21 RPL26L1 RPL30 RPL34 RPL35A RPL36A RPL37 RPL39 RPL4 RPL41 RPL6 RPL7 RPL7A RPL9 RPN2 RPS12 RPS14 RPS15A RPS17 RPS19 RPS24 RPS27 RPS29 RPS3 RPS4X RPS4Y1 RRM1 SAT1 SAT2 SDHD SEC11C SEC13 SEC61B SEC61G SLC25A6 SLC44A1 SMARCD3 SMS SNRPB SNRPD1 SNRPD2 SNRPE SNRPF SNRPG SRP14 SRP19 SRP72 SSR3 SUMF2 TALDO1 TBCA TBCC TCP1 TIMM17A TIMM44 TIMM50 TIMM8B TNPO1 TOMM22 TOMM40 TOMM5 TOMM7 TUBA1A TUBA1B TUBA1C TUBB2A TUBB2B TUBB4B TUSC3 TXN TYMS UCK1 UGCG UGP2 UPF2 UPF3A UPF3B USP11 VAMP2 VBP1 VDAC1 XRN2 YWHAZ ZFP36L1

Column: 12967_2023_4211_MOESM7_ESM.xlsx-MSMB_metab_UMAP_DEG-Cluster_17
Genes (78): ACADM ACOX1 AFMID ALDH3A2 ATP5F1B BSG BUD23 CALM2 CLNS1A CNOT7 CNOT9 CTNNB1 DDX6 EEF1A1 EIF2S3 EIF3J EIF4A1 EIF4A2 EIF5B FTH1 GNAS GNB3 GNG5 HSPA1B HSPA8 IDH2 ISYNA1 KHSRP LDHA LPCAT1 MARCKS MED6 ODC1 PAFAH1B1 PAFAH1B2 PAFAH1B3 PFDN1 PGM2L1 PHKG1 PIP4K2A POLR2F POLR2L PPP1CB PPP2R1A PSMC4 PTGES2 RPL10 RPL26 RPL3 RPL36A RPL37 RPL37A RPL38 RPL39 RPL41 RPL5 RPL7 RPS10 RPS12 RPS21 RPS27 RPS28 RPS29 RPS4X RPS4Y1 SDHC SLC6A8 SMARCD3 SMG1 SNRPB SPCS2 TBCB TIMM10 TOMM40 TPR TUBB2B TUBB4B USP11

Column: 12967_2023_4211_MOESM7_ESM.xlsx-MSMB_metab_UMAP_DEG-Cluster_18
Genes (578): AAAS AACS AANAT AASS ABCA1 ABCC5 ABHD5 ACAA1 ACAT1 ACAT2 ACHE ACO1 ACSL1 ACSL3 ACSL4 ACYP1 ADCY1 ADI1 ADO ADSL AGPAT3 AGPAT4 AGPS AK1 AKAP5 AKR1B1 AKT1 ALAS1 ALDH1A3 ALDOA ALG13 ALG2 ALG5 AMD1 AP3M1 APRT ARF1 ARFGEF2 ASAH1 ASL ASNS ATP5MC1 AUH AZIN1 B4GALT3 B4GALT5 BCO1 BLVRB BMAL1 BPGM BUD23 CA4 CACNB2 CALM2 CALM3 CALR CANX CASC3 CCNC CCT2 CCT3 CCT4 CCT5 CCT6A CCT8 CDK19 CDK8 CDO1 CDS2 CERS2 CERS4 CERS5 CERT1 CHKA CHPT1 CHRM3 CHSY1 CKB CLNS1A CMAS CMPK1 CNOT2 CNOT4 CNOT6 COASY COX17 CREBBP CRLS1 CS CSNK1G2 CTNNB1 CYC1 DAD1 DBT DCP1A DCP2 DDX20 DECR1 DEGS1 DGKB DGKD DGKE DHCR24 DHCR7 DHPS DIS3 DLAT DLD DLST DOHH DPM1 DPM2 DPYD DSE DUT ECI2 EDEM3 EEF1A1 EEF2 EIF1AX EIF2B1 EIF2B4 EIF2B5 EIF2S1 EIF2S2 EIF3A EIF3B EIF3D EIF3E EIF4A1 EIF4A2 EIF4A3 EIF4B EIF4G1 EIF4H EIF5 EIF5A2 EIF5B ELAVL1 ELOVL1 ELOVL2 ELOVL5 ELOVL6 ENO1 ENOPH1 ENPP2 ENTPD6 EP300 EPRS1 ETF1 ETHE1 ETNK1 EXOSC3 EXOSC6 EXOSC9 FAU FBXL3 FBXW2 FBXW7 FDFT1 FH FKBP9 FLAD1 FTH1 FURIN GALK2 GALNT1 GALNT11 GALNT13 GALNT14 GALNT7 GALT GAPDH GART GCLC GCLM GEMIN2 GFER GGCT GLS GMPS GNA11 GNAI1 GNAS GNB1 GNB5 GNG4 GNGT1 GNPDA1 GNPNAT1 GNS GOT1 GPAA1 GPAM GPC1 GPCPD1 GPI GRHPR GRPEL1 GSPT2 GSTA4 GSTM3 GSTO1 GSTP1 GUSB GXYLT1 HACL1 HAGH HAS3 HCCS HIF1A HK2 HMGCR HMGCS1 HNRNPD HPRT1 HS6ST1 HSD17B10 HSPA9 HSPD1 IDH1 IDH2 IDH3A IDI1 IMPDH1 INHBB INPP1 IPMK ISYNA1 ITPA KCNB1 KCNC2 KDSR KHSRP KIF13A KIFC3 LBR LCLAT1 LGMN LMAN1 LPCAT1 LPCAT3 LPGAT1 LRAT LSM4 LSM5 LSM6 LSS MAGOH MAN1A2 MAN1B1 MANEA MAOA MAPK14 MAPKAPK2 MARCKS MARS2 MAT2A MBOAT2 MCCC2 MCEE MED1 MED10 MED13L MED17 MED20 MED21 MED22 MED23 MED26 MED30 MED8 METTL2B METTL6 MGAT1 MGAT2 MGAT4A MGAT4B MGLL MIF MLEC MMUT MOCS2 MOCS3 MSMO1 MTHFD2 MTMR1 MTMR14 MTMR3 MTMR4 MTMR6 MTR NAMPT NANP NCBP2 NCOA1 NCOA2 NCOA6 NCOR1 NCOR2 NEU1 NFYA NME1 NME3 NME4 NME7 NOP56 NRF1 NT5C3A NUP133 NUP153 NUP214 NUP42 NUP50 NUP54 NUP62 NUP93 OAT ODC1 OSBP P4HB PAFAH1B1 PAFAH1B3 PAIP1 PANK2 PANK3 PAPSS1 PATL1 PDE1C PDHB PDIA3 PDPR PDXK PEX11A PFDN1 PFDN5 PFKFB3 PFKM PGAM1 PGAP1 PGD PGLS PGM2 PGM2L1 PGM3 PGP PHAX PHPT1 PI4KB PIGA PIGS PIGW PIK3C2A PIK3C3 PIK3CA PIK3CB PIKFYVE PIP5K1A PIP5K1C PISD PITPNB PLA2G12A PLCB1 PLD6 PLIN2 PMM2 PMPCA PMVK PNP PNPLA2 PNPLA3 PNPLA8 PNPT1 POLE3 POLE4 POLR1A POLR1B POLR1C POLR1D POLR1E POLR1H POLR2A POLR2D POLR2F POLR2G POLR2H POLR2I POLR2L POLR3A POLR3F POLR3K POM121 PPM1L PPP1CB PPP1CC PPP2CA PPP2CB PPP2R2A PPP2R5D PRIM1 PRKAB1 PRKAB2 PRKACA PRKAR1A PRKAR1B PRKAR2A PRKAR2B PRKCSH PRMT5 PRPS1 PSMA2 PSMA5 PSMA7 PSMB2 PSMB3 PSMB4 PSMB5 PSMB7 PSMC1 PSMC2 PSMC3 PSMC6 PSMD1 PSMD10 PSMD11 PSMD12 PSMD5 PSMD6 PSMD7 PSME1 PSME2 PTEN QDPR RANBP2 RBM8A RNPS1 RORA RPIA RPL11 RPL12 RPL14 RPL17 RPL18 RPL21 RPL22 RPL23A RPL24 RPL26 RPL27A RPL30 RPL31 RPL34 RPL36 RPL36A RPL37A RPL38 RPL39 RPL41 RPL5 RPL7 RPL7A RPLP0 RPLP2 RPS13 RPS14 RPS15 RPS15A RPS20 RPS21 RPS25 RPS27 RPS28 RPS29 RPS3 RPS4Y1 RPS6 RPS7 RPSA SACM1L SAR1B SCO2 SEC11A SEC11C SEC24C SEC31A SEC61A1 SEC61G SELENOI SEMA6D SGMS1 SIN3A SLC16A1 SLC19A1 SLC25A13 SLC25A17 SLC25A32 SLC25A5 SLC2A1 SLC44A2 SLC6A8 SLCO1A2 SMARCD3 SMG1 SMG7 SMPD4 SMS SNRPB SNRPD1 SNRPD2 SPCS2 SPCS3 SPTLC2 SQLE SREBF2 SRP19 SRP54 SRP68 SRP72 SSR4 ST8SIA2 ST8SIA3 STARD4 STK11 STX1A STXBP1 SUCLA2 SUCLG1 SYNJ1 TALDO1 TBCA TBCB TBCC TBCE TBL1XR1 TCP1 TEAD1 TEAD3 TECR TGS1 THTPA TIMM10 TIMM17A TIMM23B TIMM44 TIMM8B TKT TNPO1 TOMM20 TOMM40 TOMM5 TOMM7 TOMM70 TP53 TPI1 TPR TRMT11 TUBA4A TUBB2A TUBB2B TUBB4A TUBB4B TUSC3 TXN TXNDC12 TXNRD1 UAP1 UCKL1 UGCG UGDH UGGT1 UGP2 UMPS USP11 VAPB VDAC1 XRN1 XRN2 YWHAB

Column: 12967_2023_4211_MOESM7_ESM.xlsx-MSMB_metab_UMAP_DEG-Cluster_19
Genes (150): ABAT ACHE ACSL6 ACTB ALDOA AMPD2 ARG2 ASAH1 ATP5F1B ATP5MC1 B3GAT3 BSG CACNA1A CALM1 CALM2 CALM3 COX17 CPT1C CROT CSAD DCK DGKB DHPS EEF1A1 EIF1AX EIF4A2 ENO2 ENOPH1 FTH1 GLCE GLRX GLS GNAO1 GNB3 GNG2 GNG3 GNG5 GSTA4 GSTM3 GUCY1B1 GUK1 HAGH HDAC3 HK1 HSPA8 IDH3B IDI1 IDS INPP1 LDHB LDLRAP1 LPCAT3 MDH1 MGLL MGST1 MIF NME3 NMNAT2 NOP56 NR1D1 OAT PDIA3 PDK2 PGAM1 PGK1 PHAX PKM PLCB4 PLD3 PNPT1 PPP2R1A PRKACB PSAP PSMA2 PSMC2 PSMC5 PSMF1 RNPS1 RPL10 RPL10A RPL11 RPL13A RPL18 RPL18A RPL19 RPL22 RPL23 RPL24 RPL27A RPL28 RPL29 RPL30 RPL32 RPL35A RPL37 RPL39 RPL5 RPL6 RPL7 RPL7A RPLP0 RPLP1 RPLP2 RPN2 RPS11 RPS12 RPS13 RPS14 RPS15A RPS16 RPS17 RPS18 RPS19 RPS2 RPS20 RPS23 RPS27 RPS28 RPS29 RPS3 RPS3A RPS4X RPS4Y1 RPS5 RPS6 RPS7 RPS8 RPS9 SEC61G SEMA6D SLC23A2 SLC25A4 SLC25A6 SLC2A3 SNAP25 SPCS2 SPHK2 SRP9 STXBP1 SUCLA2 TBCB TIMM17A TOMM7 TUBA1A TUBB2A TXN UPF2 VAMP2 VCAN YWHAB

Column: 12967_2023_4211_MOESM7_ESM.xlsx-MSMB_metab_UMAP_unique_DEG-Cluster_0
Genes (15): BSG EIF3E PIGT PSMB5 RPL10A RPL34 RPL35A RPL37A RPL39 RPS14 RPS17 RPS27 SEC61B SNRPF TIMM13

Column: 12967_2023_4211_MOESM7_ESM.xlsx-MSMB_metab_UMAP_unique_DEG-Cluster_2
Genes (21): AAAS AHCY AK2 DHFR DPM2 DUT EBP LSM4 MTAP POLA2 POLD1 POLE2 PSMA3 PSMC3 RPN1 SLC37A4 SNRPD1 SRD5A3 SRR TK1 TOMM5

Column: 12967_2023_4211_MOESM7_ESM.xlsx-MSMB_metab_UMAP_unique_DEG-Cluster_4
Genes (8): ASS1 BPNT1 CMAS EIF3I MDH2 PSMD2 PYCR1 RPL36A

Column: 12967_2023_4211_MOESM7_ESM.xlsx-MSMB_metab_UMAP_unique_DEG-Cluster_5
Genes (8): EIF3F RPL11 RPL17 RPL31 RPL32 RPS20 RPS25 RPS6

Column: 12967_2023_4211_MOESM7_ESM.xlsx-MSMB_metab_UMAP_unique_DEG-Cluster_6
Genes (12): CBR3 CRAT GEMIN2 HMMR HYI MED25 PIGK POLR3GL PRMT5 SORD TIMM9 TUBB6

Column: 12967_2023_4211_MOESM7_ESM.xlsx-MSMB_metab_UMAP_unique_DEG-Cluster_7
Genes (76): AADAT ABCC8 ADCY6 AGPAT1 AKR1C1 ALAD ALDH5A1 ALG10B B4GALT4 B4GALT6 B4GALT7 CACNB3 CANT1 CEPT1 CES2 COX15 DCTD DGKG DGKZ ESRRA EXOSC2 FBXW4 FPGS FUT8 FXN GALE GALNT17 GCDH GMPR2 GNE GXYLT2 HS2ST1 L2HGDH MAPK11 ME3 MED14 MED15 MRI1 MTOR NCBP1 NIT2 NMNAT3 NNT NT5C2 NUP188 NUP88 OCRL OGDH PARN PCCB PDHX PDP1 PGS1 PHKG2 PIGF PIGG PLCE1 POLR3D PPARA PPP2R1B PYCR2 RRM2B SC5D SEH1L SGPL1 SLC25A1 SLC25A12 SLC25A16 SLC46A1 SMPD3 SPTLC1 ST3GAL2 STT3A SULT1A1 TM7SF2 YWHAZ

Column: 12967_2023_4211_MOESM7_ESM.xlsx-MSMB_metab_UMAP_unique_DEG-Cluster_8
Genes (6): RPL18A RPL29 RPL4 RPS19 RPS23 RPS8

Column: 12967_2023_4211_MOESM7_ESM.xlsx-MSMB_metab_UMAP_unique_DEG-Cluster_9
Genes (8): CNOT8 CYC1 EIF3H MAT2B PREB RPS3 RPS5 UROD

Column: 12967_2023_4211_MOESM7_ESM.xlsx-MSMB_metab_UMAP_unique_DEG-Cluster_10
Genes (29): ACOT8 ANP32A C1GALT1 ETNK2 GAMT GNG13 GNGT1 GNGT2 MED4 MED7 NME1 NME5 NR2E3 PCK2 PDE6A PDE6B PDE6G PFDN5 PIGH PIGP PLA2G4C PNMT PRKAA2 RDH12 RDH5 SDC2 SPCS1 TIMM17B TPH1

Column: 12967_2023_4211_MOESM7_ESM.xlsx-MSMB_metab_UMAP_unique_DEG-Cluster_13
Genes (14): AKR1A1 EIF2B2 EIF3C HAGHL LDLR MVD MVK NUP205 PDK1 PHKA2 RAE1 SEC13 TIMM50 UPF3B

Column: 12967_2023_4211_MOESM7_ESM.xlsx-MSMB_metab_UMAP_unique_DEG-Cluster_14
Genes (64): AGPAT2 ALOX5 B3GNT5 B4GALT1 BCAT1 CAT CD36 CD44 CH25H CHST11 CSGALNACT1 DHRS3 DHRS4L2 DHRS9 EDEM1 ENTPD1 FBP1 G0S2 G6PD GK GLB1 GLIPR1 GNA15 HMOX1 HPGDS IL4I1 ITPR2 KYNU LPCAT2 LPL LTC4S MAN1A1 MAN2A1 MBOAT7 NCOA3 NPL P4HA1 PDE8A PFKP PI4K2A PIK3R5 PLA2G15 PLAUR PLBD1 PLCB2 PLD4 PPARG PRKCD PSMB10 PSMB8 PSMB9 PTDSS1 PYGL RXRA SDS SLC16A3 SLC2A5 SPHK1 SQOR TBXAS1 TPMT TRAM1 TYMP UPP1

Column: 12967_2023_4211_MOESM7_ESM.xlsx-MSMB_metab_UMAP_unique_DEG-Cluster_15
Genes (14): EIF3G EIF3K EXOSC7 LCMT1 MCTS1 MED31 PFDN6 PSMB6 PSMB7 PSMD13 PSMD8 SDHB SRP14 TOMM22

Column: 12967_2023_4211_MOESM7_ESM.xlsx-MSMB_metab_UMAP_unique_DEG-Cluster_16
Genes (14): ALDH1A1 ALDOC BCAN DAD1 DAO DNAJC19 LCAT MOCS2 MPST PLTP PPCS PRKCA PTGDS QDPR

Column: 12967_2023_4211_MOESM7_ESM.xlsx-MSMB_metab_UMAP_unique_DEG-Cluster_18
Genes (76): AASS ABHD5 AKAP5 ALDH1A3 ALG2 ASL BCO1 BMAL1 CACNB2 DHCR24 DHCR7 DLD DLST DOHH EIF3D EIF5A2 ELOVL6 ENPP2 ENTPD6 EXOSC3 FKBP9 GALNT13 GALNT14 GALNT7 GCLM GFER GNPNAT1 HAS3 HCCS IDH3A KCNC2 KIFC3 LRAT MANEA MARS2 MCEE MED10 MED20 MED21 MED26 MGAT2 MOCS3 MTMR1 NANP NFYA NRF1 PEX11A PFKM PIGA PIGW PIK3CB PLD6 PMM2 PNPLA2 POLR1B POLR1H PPP2CA PRKAB1 PRKAB2 PRKAR1B PRPS1 PSMA5 PSMC1 PSMD5 PSMD6 SLC19A1 SLC25A13 SLC25A32 SLC2A1 SRP19 STARD4 TBCE TEAD3 TP53 TUBB4A VDAC1

Column: 12967_2023_4211_MOESM7_ESM.xlsx-MSMB_metab_UMAP_unique_DEG-Cluster_19
Genes (11): AMPD2 ARG2 CPT1C GNG3 GUCY1B1 LDLRAP1 NMNAT2 NR1D1 PLCB4 PSMF1 SLC23A2

Column: 12967_2023_4211_MOESM7_ESM.xlsx-MSMB_metab_UMAP_unique_IPA-Unnamed_18
Genes (9): AHCY DHFR DPM2 DUT EBP MTAP POLD1 SRR TK1

Column: 12967_2023_4211_MOESM7_ESM.xlsx-MSMB_metab_UMAP_unique_IPA-Unnamed_32
Genes (6): ASS1 BPNT1 CMAS MDH2 PSMD2 PYCR1

Column: 12967_2023_4211_MOESM7_ESM.xlsx-MSMB_metab_UMAP_unique_IPA-Unnamed_102
Genes (9): ALDH1A1 ALDOC LCAT MOCS2 MPST PPCS PRKCA PTGDS QDPR

Column: 12967_2023_4211_MOESM7_ESM.xlsx-RMB_metab_UMAP_DEG-Cluster_0
Genes (877): AAAS AACS AASDHPPT ABCA1 ABCC5 ABCC8 ABHD5 ACAA1 ACACA ACAD8 ACADM ACADVL ACAT1 ACER3 ACLY ACO1 ACO2 ACOT8 ACOX1 ACSL3 ACSL4 ACYP1 ADCY1 ADCY6 ADH5 ADK ADO ADSL ADSS2 AGL AGPAT1 AGPAT3 AGPAT4 AGPAT5 AGPS AHCYL1 AK1 AK2 AK3 AKR1A1 AKT1 ALAD ALAS1 ALDH18A1 ALDH3A2 ALDH6A1 ALDH7A1 ALG13 ALG2 ALG5 ALG8 AMD1 ANP32A AP3M1 APIP APOE APRT ARFGEF2 ASAH1 ASNS AUH AZIN1 B3GALT6 B3GAT1 B3GAT3 B4GALT2 B4GALT3 B4GALT5 B4GALT6 BCAT1 BCKDHB BCS1L BLVRA BLVRB BPNT1 BSG C1GALT1 CA4 CACNA1A CAD CALM2 CALR CANT1 CANX CASC3 CAT CCNC CCT2 CCT3 CCT5 CCT6A CD44 CDIPT CDK19 CDK8 CDS2 CEPT1 CERK CERS2 CERS4 CERS5 CERS6 CERT1 CES2 CHKA CHPT1 CHRM3 CHST12 CHSY1 CKB CLNS1A CLOCK CMPK1 CNDP2 CNOT10 CNOT2 CNOT3 CNOT4 CNOT6 CNOT7 CNOT8 COASY COX15 COX17 CREBBP CRLS1 CROT CS CSAD CSGALNACT2 CSNK1G2 CTNNB1 CTPS1 CTSA DAD1 DBT DCP1A DCP2 DDX20 DDX6 DEGS1 DGAT1 DGKB DGKD DGKE DGKG DGKZ DHFR DHPS DIS3 DLAT DLD DLST DNMT1 DNMT3A DOHH DPM1 DPM2 DPYD DSE DTYMK EBP ECI2 EDEM3 EEF1A1 EEF1B2 EEF1G EIF1AX EIF2B1 EIF2B2 EIF2B3 EIF2B4 EIF2B5 EIF2S1 EIF2S2 EIF2S3 EIF3A EIF3B EIF3E EIF3F EIF3G EIF3H EIF3J EIF3K EIF4A1 EIF4A2 EIF4A3 EIF4B EIF4E EIF4G1 EIF4H EIF5 EIF5B ELAVL1 ELOVL2 ELOVL5 ENO1 ENO2 ENTPD4 EP300 EPRS1 ESRRA ETF1 ETHE1 ETNK1 EXOSC1 EXOSC2 EXOSC3 EXOSC6 EXOSC7 EXOSC8 EXOSC9 FADS1 FADS2 FAR1 FASN FAU FBXL3 FBXL5 FBXW2 FBXW4 FBXW5 FBXW7 FDFT1 FDPS FHIT FLAD1 FTH1 FUT8 G6PC3 GAA GALK2 GALNT1 GALNT11 GALNT2 GANAB GAPDH GART GATM GBA2 GCDH GCLC GCLM GEMIN2 GEMIN5 GEMIN6 GFER GFPT1 GFPT2 GFUS GGCX GGPS1 GGT7 GLCE GLIPR1 GLRX GLS GLUD1 GLUL GMPS GNA11 GNAI1 GNAI2 GNAO1 GNAQ GNB1 GNB3 GNB4 GNB5 GNE GNG2 GNG4 GNG5 GNPAT GNPDA2 GNS GOT1 GOT2 GPAA1 GPC1 GPC2 GPC6 GPCPD1 GPD2 GPHN GPI GPT2 GPX4 GRHPR GSPT2 GSR GSS GSTA4 GSTK1 GSTM3 GSTO1 GSTP1 GSTZ1 GUSB GXYLT1 HACL1 HADH HADHA HADHB HAGH HDAC3 HEMK1 HEXA HIBADH HIBCH HIF1A HK1 HK2 HMGCL HMGCR HMGCS1 HNRNPD HS2ST1 HS6ST1 HSD17B12 HSD17B4 HSD17B7 HSPA1B HSPA9 HSPD1 HYAL2 HYI IDH1 IDH3A IDH3B IDH3G IDI1 IDS IMPA1 IMPDH1 INHBB INPP4A IQGAP1 ISYNA1 ITPA ITPK1 IVD KCNB1 KDSR KHSRP LBR LDHB LGMN LMAN1 LONP2 LPCAT1 LPGAT1 LPIN1 LPIN2 LSM3 LSM4 LSM5 LTA4H LTC4S LYPLA1 LYPLA2 MAN1A2 MAN1B1 MAN2A1 MAPDA MAPK14 MAPKAPK2 MARCKS MAT2A MAT2B MBOAT2 MBOAT7 MCCC2 MCFD2 MCTS1 ME2 MED1 MED10 MED11 MED12 MED13L MED14 MED15 MED16 MED17 MED19 MED23 MED24 MED25 MED27 MED29 MED31 MED4 MED6 MED7 MED8 MED9 METTL2B METTL6 MGAT2 MGAT4A MGAT4B MGAT5 MGLL MGST2 MIF MLEC MLX MMAB MMUT MOCS2 MOGS MPI MRI1 MSMO1 MTAP MTHFD1 MTHFD2L MTHFR MTMR14 MTMR2 MTMR3 MTMR4 MTMR6 MTOR MTR MTX2 MVD NADK NAGK NAMPT NCBP1 NCBP2 NCOA1 NCOA2 NCOA3 NCOA6 NCOR1 NCOR2 NDST3 NEU1 NFYB NIT2 NME3 NME4 NME6 NME7 NMNAT3 NNT NOP56 NT5C NT5C2 NT5C3A NUDT5 NUDT9 NUP107 NUP133 NUP153 NUP155 NUP188 NUP205 NUP210 NUP214 NUP35 NUP37 NUP42 NUP43 NUP50 NUP54 NUP62 NUP85 NUP88 NUP93 OAT OAZ1 OAZ2 OCRL OGDH OSBP OXCT1 P4HA1 P4HB PAFAH1B1 PAFAH1B2 PAICS PAIP1 PANK2 PANK3 PAPSS1 PARN PATL1 PAX6 PCBD1 PCCA PCCB PCYT1A PDE1C PDE3B PDE4B PDE4D PDE6D PDE7A PDE9A PDHA1 PDHB PDHX PDIA3 PDK2 PDP1 PDPR PDXK PEMT PFDN1 PFDN2 PFDN4 PFDN5 PFKL PFKM PGAM1 PGAP1 PGD PGM2L1 PGM3 PGP PGS1 PHAX PHKB PHKG2 PHPT1 PHYH PI4KA PI4KB PIGC PIGF PIGG PIGH PIGK PIGM PIGN PIGP PIGS PIGT PIGX PIK3C2A PIK3C3 PIK3CA PIK3R1 PIK3R3 PIKFYVE PIP4K2A PIP4K2B PIP5K1A PIP5K1C PISD PITPNB PKM PLA2G12A PLCB1 PLCG1 PLD3 PLIN2 PMM1 PMPCA PMPCB PNPLA2 PNPLA8 PNPT1 POLD2 POLD3 POLE POLE3 POLE4 POLR1A POLR1C POLR2A POLR2B POLR2C POLR2D POLR2E POLR2F POLR2H POLR2I POLR2L POLR3A POLR3D POLR3F POLR3H POM121 PPAT PPM1L PPOX PPP1CB PPP1CC PPP2CA PPP2CB PPP2R1A PPP2R2A PPP2R5D PRDX6 PREB PRIM1 PRIM2 PRKAA1 PRKAA2 PRKAB2 PRKACA PRKACB PRKAG2 PRKAR1A PRKAR2A PRKAR2B PRKCA PRKCSH PRMT5 PSMA1 PSMA3 PSMA6 PSMB3 PSMB6 PSMB8 PSMB9 PSMC1 PSMC2 PSMC6 PSMD1 PSMD11 PSMD12 PSMD13 PSMD14 PSMD2 PSMD3 PSMD4 PSMD5 PSMD6 PSMD7 PSMD9 PSME1 PSME2 PSME4 PSPH PTDSS2 PTEN PTGES2 PYCR1 PYCR2 PYGB RAE1 RANBP2 RAP1A RAP1B RBM8A RDH11 RNPS1 RORA RPE RPIA RPL10 RPL10A RPL11 RPL12 RPL13 RPL13A RPL14 RPL15 RPL17 RPL18 RPL18A RPL19 RPL21 RPL22 RPL23 RPL23A RPL24 RPL26 RPL27 RPL27A RPL28 RPL29 RPL3 RPL30 RPL31 RPL32 RPL34 RPL35 RPL35A RPL36 RPL36A RPL37 RPL37A RPL38 RPL39 RPL4 RPL41 RPL5 RPL6 RPL7 RPL7A RPL8 RPL9 RPLP0 RPLP1 RPLP2 RPN1 RPN2 RPS10 RPS11 RPS12 RPS13 RPS14 RPS15 RPS15A RPS16 RPS17 RPS18 RPS19 RPS2 RPS20 RPS23 RPS24 RPS25 RPS26 RPS27 RPS27A RPS28 RPS29 RPS3 RPS3A RPS4X RPS4Y1 RPS5 RPS6 RPS7 RPS8 RPS9 RPSA RRM2B SACM1L SAMM50 SAR1B SAT1 SAT2 SC5D SDC2 SDC3 SDHA SDHC SEC13 SEC23A SEC24B SEC24C SEC31A SEC61A1 SEC61G SEH1L SEMA6D SEPHS1 SEPHS2 SGMS1 SGPL1 SHMT1 SHMT2 SIN3A SIN3B SLC16A1 SLC16A4 SLC23A2 SLC25A12 SLC25A13 SLC25A17 SLC25A4 SLC25A5 SLC25A6 SLC44A1 SLC44A2 SLC6A8 SMARCD3 SMG1 SMG6 SMG7 SMPD4 SNAP25 SNRPB SNRPD2 SNRPD3 SNRPG SNUPN SORD SPCS3 SPHK2 SPTLC1 SPTLC2 SQLE SREBF2 SRP19 SRP54 SRP68 SRP72 SRPRB SSR1 SSR2 SSR4 ST3GAL1 ST3GAL2 ST3GAL3 ST6GAL1 ST8SIA2 ST8SIA3 STK11 STT3A STX1A STXBP1 SUCLA2 SULT1A1 SUMF2 SYNJ1 TBCC TBCD TBCE TBL1X TBL1XR1 TCP1 TEAD1 TEAD2 TECR TGS1 TIMM10B TIMM17A TIMM22 TIMM44 TIMM50 TK2 TM7SF2 TNPO1 TOMM22 TOMM40 TOMM7 TP53 TPR TRMT11 TUBA1A TUBA1B TUBB4B TUSC3 TXN TXNRD1 TYMP TYMS UAP1 UBA52 UCK1 UCK2 UCKL1 UGCG UGDH UGGT1 UGGT2 UGP2 UMPS UPF2 UPF3A UPF3B UROD UROS USP11 UXS1 VAMP2 VAPA VAPB VCAN VKORC1 WARS1 WDR77 XPO1 XRN1 XRN2 YWHAZ ZFP36L1
